Paper: PMC13602225 (part 9 of 14)
Source: Rummagene, which extracts columns of genes from supplementary tables. Genes are given as human symbols even where the study used another organism, and not in the table's order.

Column: mmc6.xlsx-Sheet1-Table_52_Proliferating_cells_MDA5946T_-_24_h_control_vs_IFNα
Genes (117): ACTG1 ADAR AGRN APOL1 APOL2 APOL6 B2M BST2 CASTOR2 CD68 CD74 CDK16 CERK CHMP5 CMPK2 DDX60 DDX60L DPYSL2 DTX3L EEF1G EEF2 EIF2AK2 EPSTI1 GBP3 GSDMD GTPBP1 H1-0 HELZ2 HERC5 HERC6 HSH2D IFI16 IFI27 IFI30 IFI35 IFI44 IFI44L IFI6 IFIH1 IFIT1 IFIT2 IFIT3 IFIT5 IFITM3 IRF7 IRF9 ISG15 ISG20 LAMP3 LAP3 LGALS3BP LGMN LY6E MARCKS MOV10 MT2A MX1 MX2 MYD88 NAPA NLRC5 NT5DC2 OAS1 OAS2 OAS3 OGFR PARP10 PARP12 PARP14 PARP9 PHF11 PIK3AP1 PLAAT4 PLAC8 PLSCR1 PML PNPT1 PPDPF PPM1K PRKD2 PSMB8 PSMB9 PSME1 RAB3B RIGI RNF213 RSAD2 S100A6 SAMD9 SAMD9L SAMHD1 SCARB2 SERPING1 SHFL SHISA5 SLFN5 SP100 SP110 SPATS2L STAT1 STAT2 TAP1 TAP2 TAPBP TDRD7 TMEM140 TNFSF10 TRIM14 TRIM22 TRIM25 TRIM5 UBA7 UBE2L6 UNC93B1 USP18 XAF1 ZNFX1

Column: mmc6.xlsx-Sheet1-Table_53_Proliferating_cells_MDA5946T_-_48_h_control_vs_IFNα
Genes (121): ACTG1 ADAR AGO2 AGRN APOL1 APOL2 APOL6 B2M BRI3 BST2 BTN3A2 CASTOR2 CD74 CERK CIRBP CMPK2 DDX60 DDX60L DTX3L EEF1G EEF2 EIF2AK2 EPSTI1 GBP3 GSDMD H1-0 HELZ2 HERC5 HERC6 HES4 HSH2D IFI16 IFI27 IFI30 IFI35 IFI44 IFI44L IFI6 IFIH1 IFIT1 IFIT2 IFIT3 IFIT5 IFITM3 IRF7 IRF9 ISG15 ISG20 LAMP3 LAP3 LGALS3BP LY6E MAGED1 MAX MOV10 MVB12A MX1 MX2 MYD88 NAPA NEURL1B NLRC5 NT5C3A NT5DC2 OAS1 OAS2 OAS3 OGFR PARP10 PARP12 PARP14 PARP9 PIK3AP1 PLSCR1 PML PNPT1 PPM1K PRKD2 PSMB10 PSMB8 PSMB9 PSME1 PTPRN2 RABGAP1L RIGI RNF213 RSAD2 RTL8C S100A6 SAMD9 SAMHD1 SERPING1 SHFL SHISA5 SLFN5 SP100 SP110 SPATS2L SRP9 STAT1 STAT2 STMN1 TAP1 TAP2 TAPBP TDRD7 TMEM140 TNFSF10 TRIM14 TRIM21 TRIM22 TRIM25 TRIM5 TRIM56 UBA7 UBE2L6 UNC93B1 USP18 XAF1 ZC3HAV1 ZNFX1

Column: mmc7.xlsx-Sheet1-Table_1_α_cells_MDA5627_-_24_h_control_vs_IFNα
Genes (622): ABAT ACHE ACO1 ACP2 ACTG1 ACVR1C ADAR ADCY1 ADCY2 AGO2 AGRN AGTRAP AHCY ALDH1A1 AMPD2 ANKFY1 ANXA10 ANXA6 AP1M1 APH1A APMAP APOBEC3F APOL2 APOL6 ARB2A ARFGAP2 ARFGEF3 ARL15 ARL5B ARL6IP4 ARLN ARMCX1 ARRDC3 ARX ASS1 ATF3 ATOX1 ATP5IF1 ATP5MC2 ATP5MG ATP6V0E1 ATP6V1H ATP9A ATRAID ATRNL1 ATXN2 ATXN7L3B AZI2 B2M BAHD1 BAK1 BCL6 BEX3 BIK BLTP2 BMP5 BRD2 BRD4 BRI3 BST2 BTN3A2 C12orf57 C1QL1 C4orf33 C6orf62 CACNA2D1 CADM4 CADPS CALCOCO2 CALD1 CALM3 CALR CAMK2N1 CASTOR2 CBX4 CBX5 CBX6 CCNB1IP1 CCNY CD164 CD59 CD63 CD68 CD74 CDC34 CDC42EP3 CDCP1 CDH1 CDK18 CEACAM1 CEBPZOS CELF1 CENPB CERK CFL1 CGN CHKA CHMP5 CIRBP CLCN3 CLIP3 CLN3 CLN8 CLSTN3 CLU CMPK2 CMTM4 CMTR1 CNDP2 CNIH2 CNP CNPPD1 CORO7 COX7A2L CPQ CPSF2 CREG1 CRELD1 CRYBA2 CTNND2 CTSA CTSB CTSD CTSL CTXN1 CXorf38 CYB5B DAB2IP DCC DCDC1 DCX DDX60 DDX60L DHCR7 DLG4 DNAJA1 DNASE2 DNPEP DOK6 DPH5 DPYSL2 DRAP1 DSTN DTX3L DUSP1 DYNLL2 ECE1 EDEM2 EEF1A2 EEF1B2 EEF1G EEF2 EIF1 EIF2AK2 EIF3A EIF3F EIF3H EIF3L EIF4A2 EIF4B ELL2 EMC9 ENPP2 ENTPD6 EPCAM EPHX1 EPSTI1 ERAP1 ERG28 ERGIC2 ERGIC3 ERO1B ESYT1 ETV6 EXT1 EYS EZR F10 FAM174A FARP1 FASN FBXO2 FBXO44 FBXO6 FGFR2 FKBP1B FOXP1 FXR1 G3BP2 GABRB3 GCG GLA GLRA3 GLS GLUD1 GLYATL1 GMPPB GNAQ GNS GOLT1A GPBP1 GPC6 GPR142 GPR180 GPR37 GPRC5C GPX4 GRINA GRN GSDMD GSE1 GTF2F1 GTPBP1 GYG2 H1-0 H1-10 H1-2 H2BC21 H3-3A HADHA HCN2 HDGFL3 HELZ2 HERC5 HERC6 HES1 HES4 HEXA HEXB HMGCS1 HNRNPUL1 HSD17B14 HSPA5 HSPA8 HSPD1 HSPE1 IARS2 ID1 ID3 IFI16 IFI27 IFI30 IFI35 IFI44 IFI44L IFI6 IFIH1 IFIT1 IFIT3 IFIT5 IFITM2 IFITM3 IGFBP3 IL6R IMMP1L IMMT IRAK1 IREB2 IRF7 IRF9 IRX1 ISG15 ISG20 ITGA3 ITM2B JUNB KCMF1 KDM2A KIF12 KLF4 LAMP2 LAP3 LBH LEPROTL1 LGALS3BP LGALSL LGMN LIPA LMAN2 LNPEP LRCH2 LRP11 LRRC41 LY6E M6PR MAFB MAGED1 MAGED2 MAGEF1 MAGT1 MANF MAOA MAP1B MAP2 MAP2K2 MAP3K15 MAPK3 MARCKSL1 MAX MDK MED29 METRN MGAT4B MICAL1 MIF MLF2 MOCS2 MOV10 MRFAP1L1 MT-ATP6 MT-CYB MT-ND3 MT-ND4 MT-ND5 MTCL2 MTSS2 MTURN MUC3A MVB12B MX1 MX2 MYD88 MYDGF NAPA NAV1 NBEA NCSTN NDUFA13 NDUFA9 NDUFAF8 NECAP1 NECTIN2 NEDD8 NEGR1 NEU1 NFE2L1 NHSL3 NINJ1 NKIRAS2 NLRC5 NONO NOP53 NOVA2 NRCAM NREP NRXN1 NRXN3 NSA2 NT5C3A NT5DC2 NUB1 NUCB1 OAS1 OAS3 OAZ1 OCLN ODC1 OGFR OPTN OS9 OXCT1 P2RX4 P3H3 P4HA2 PAN3 PAPSS2 PARP10 PARP12 PARP14 PARP9 PCGF5 PCMTD1 PDE4D PDIA3 PDIA5 PDIA6 PDLIM4 PDZD2 PERP PEX19 PFDN5 PFN1 PGRMC2 PHF11 PHF3 PI4KB PIK3AP1 PIM2 PITPNM2 PITRM1 PJA2 PLA1A PLPPR5 PLSCR1 PML PNPT1 PNRC1 POFUT1 PPIB PPM1K PPP1CB PPP1R15B PPP1R3B PPP1R9B PPP2R5B PPT1 PRAF2 PRDX4 PRKD1 PRKD2 PROX1 PRPF38A PSMA3 PSMA4 PSMB10 PSMB8 PSMB9 PSMC3 PSMD13 PSME1 PSMF1 PTBP3 PTK2B PTPA PTPRF PTPRN2 PTPRS QARS1 QSOX1 RAB13 RAB3B RAB4A RAB8A RABAC1 RABGAP1L RABGGTB RACK1 RAP2B RBCK1 RBM15B RCAN2 RFX3 RGS4 RIGI RIMS2 RING1 RNF11 RNF114 RNF19B RNF213 RNF31 RNF40 RNF8 RNH1 ROMO1 ROR1 RSAD2 RTRAF RUNDC3A S100A6 SAMD9 SAMHD1 SART1 SAT1 SAT2 SCARB2 SCD SCG2 SCLT1 SDHB SEC11A SEC14L1 SERF2 SERPINE2 SERPINF2 SERPING1 SERPINH1 SESTD1 SEZ6L SFPQ SGPP2 SH3RF1 SH3YL1 SHC1 SHFL SHISA5 SHROOM3 SIL1 SLC12A7 SLC25A1 SLC25A3 SLC25A5 SLC25A6 SLC26A11 SLC30A1 SLC36A4 SLC3A2 SLC43A3 SLC7A2 SLC7A8 SLFN5 SMARCA2 SMG5 SMIM32 SND1 SNRPC SNX1 SNX6 SP100 SP110 SPATC1L SPATS2L SPEN SPINT1 SPINT2 SRP9 SRPRA SRSF5 SST ST14 ST6GAL1 STAP2 STAT1 STAT2 STAT3 STAU2 STMN2 STON2 SYP SYT4 SYT7 TAF10 TAP1 TAP2 TAPBP TARBP1 TBC1D16 TDRD7 TENT5A TGFBR2 THUMPD1 TIMM10 TIMMDC1 TMA7 TMBIM1 TMED1 TMED5 TMEM109 TMEM11 TMEM140 TMEM176A TMEM50A TMEM54 TMEM62 TMEM63C TMEM9 TMSB10 TMUB1 TNFSF10 TOMM20 TOMM5 TOMM7 TRAPPC4 TRAPPC9 TRIM14 TRIM21 TRIM25 TRIM26 TRIM5 TRIM56 TRIP12 TRPT1 TSPAN3 TSPAN9 TSR3 TTC3 TTR TXNDC15 UBA52 UBA7 UBC UBE2L6 UBE2V1 UBE4B UBL3 UBXN2A UCK1 UFC1 UNC50 UNC80 UNC93B1 UQCRB URI1 USF2 USP18 USP25 USP34 VAMP8 VIM VKORC1 VMA12 VMP1 VPS25 VSTM2L VWA5B2 WDFY1 WDR13 WDR74 WEE1 XAB2 YEATS2 YKT6 YPEL5 YWHAE ZC3H15 ZC3HAV1 ZCCHC2 ZFP36 ZFP36L2 ZNF467 ZNF821 ZNFX1

Column: mmc7.xlsx-Sheet1-Table_2_α_cells_MDA5627_-_48_h_control_vs_IFNα
Genes (676): ABAT ABHD12 ABHD14A ABL1 ACP2 ACTG1 ADAR ADCY1 AFF2 AFF4 AGA AGFG1 AGPAT1 AGRN AGT AGTRAP AHCY AKAP9 AKIRIN1 ALDH1A1 AMBRA1 AMOTL1 ANKFY1 ANKRD11 ANKS1A ANXA6 AP1M1 AP2A2 AP3D1 APOBEC3F APOL2 APOL6 APP ARB2A ARF1 ARF4 ARF6 ARFGAP1 ARFGEF3 ARGLU1 ARHGEF10L ARL5B ARL6IP4 ARL8A ARMCX1 ARMCX2 ARRDC3 ARX ASS1 ATF4 ATN1 ATP11B ATP5F1E ATP5MC2 ATP5MG AZI2 B2M BAZ2A BCL2L1 BCL7B BCL9L BICDL1 BIK BRD1 BRD10 BRD2 BRD4 BRPF3 BSG BST2 BTN3A2 C11orf58 C12orf57 C1QL1 C4orf33 C6orf136 C6orf62 CALD1 CALM3 CALR CAMK2N1 CAMSAP3 CASK CASTOR2 CBFA2T2 CBX6 CCDC9 CCDC92 CCNB1IP1 CCNL1 CCNL2 CD164 CD63 CD68 CD74 CD99L2 CDC37 CDC42EP3 CDH1 CDK18 CEACAM1 CELF1 CERK CGN CHD2 CHGB CHMP5 CIRBP CKB CLCN7 CLIP3 CLN3 CLSTN3 CMIP CMPK2 CMTM4 CMTR1 CNIH1 CNIH2 CNP CNPY3 COG1 COMMD6 COX17 COX4I1 COX7A2L COX7C COXFA4L3 CRAMP1 CRELD1 CRK CRMP1 CSDE1 CSNK2A2 CSTB CTNND1 CTSA CTSB CTSD CTSL CXCL16 CXorf38 CYP51A1 DAP DCDC1 DCTN4 DDRGK1 DDX24 DDX49 DDX5 DDX60 DDX60L DHCR24 DHCR7 DKK3 DNAJA1 DNAJC8 DNPEP DPH5 DPP4 DPYSL2 DSG2 DSP DTX3L DYNLL2 DZIP3 ECE1 EDEM2 EDIL3 EEF1B2 EEF1G EEF2 EIF1 EIF2AK2 EIF3F EIF3H EIF3L EIF4A2 EIF4B EIF6 ELAPOR1 ELK4 EMC7 ENO2 ENPP2 ENTPD6 EP300 EPCAM EPHX1 EPS8L2 EPSTI1 ERAP1 ERG28 ERO1A ERO1B ERP44 ESD EWSR1 EXOC2 EXOSC10 EXT1 EYS EZR FADS2 FAM53C FAR1 FBRS FBXO6 FBXW2 FBXW7 FGFR2 FKBP10 FMR1 FOXA1 FOXP1 FOXP4 FUCA1 FURIN FXYD3 GABARAP GCG GGA2 GIGYF1 GLUL GNA11 GNAQ GNB2 GNS GOLGA3 GPAT4 GPATCH2L GPBP1L1 GPKOW GPR107 GPR37 GPX3 GPX4 GRINA GRIPAP1 GRN GSK3A GSN GTF3C1 GTPBP1 GTPBP2 GUK1 GYG2 H1-0 H1-2 H2BC21 H3-3A HDAC5 HDGF HECW2 HELZ2 HERC5 HERC6 HES1 HES4 HEXB HIRA HMG20A HMGCS1 HNF4A HNRNPA2B1 HNRNPDL HNRNPL HNRNPUL1 HOOK1 HS3ST5 HSD17B10 HSD17B14 HSP90AB1 HSPA5 HTATIP2 HTRA1 HYAL2 ID1 ID4 IDS IFI27 IFI30 IFI35 IFI44 IFI44L IFI6 IFIH1 IFIT1 IFIT3 IFIT5 IFITM3 IGSF8 IMMP1L INPPL1 IP6K1 IRF9 IRX1 ISG15 ISG20 ITM2B ITPKC IWS1 JUND JUP KANSL1 KDM2A KDM5C KIF12 KIF1A KIF5B KLF4 KPNA4 KRT8 LAMP1 LAMP2 LAP3 LEMD2 LENG8 LEPROTL1 LGALS3BP LGMN LINGO1 LMO2 LNPEP LONP2 LPCAT1 LRCH2 LRCH4 LRIG3 LRPAP1 LRRC41 LRRC47 LSR LSS LUC7L2 LY6E LY6H M6PR MACROH2A2 MAFB MAGED1 MAL2 MAP2 MAP2K7 MAP7 MAPK1IP1L MAPK8IP2 MAPKAPK2 MAT2A MAX MDK MDM4 MED1 MEIS1 METRN MFAP2 MID1IP1 MLF2 MLLT6 MOV10 MPDU1 MSANTD4 MT-ATP6 MT-CO1 MT-CO2 MT-CO3 MT-CYB MT-ND3 MT-ND4 MT-ND4L MT-ND5 MTCH1 MTCH2 MTCL3 MTDH MTSS2 MUC3A MX1 MYD88 MYDGF MYO18A N4BP2L2 NAPA NCSTN NDEL1 NDST1 NDUFA13 NDUFA2 NDUFAF8 NDUFS4 NDUFS5 NECAP1 NECTIN2 NEU1 NEUROD1 NFE2L1 NFX1 NHSL3 NMT1 NOP53 NPC2 NPLOC4 NR1D2 NR4A2 NRBP1 NREP NRXN1 NSA2 NSG2 NSMCE3 NT5C3A NT5DC2 NUB1 NUCB1 OAS1 OAS3 OGFR OPTN OS9 P3H3 PAPSS2 PARP10 PARP12 PARP14 PARP9 PBX2 PCM1 PCSK1N PDIA3 PDIA5 PDIA6 PDXK PFDN5 PFN1 PGAP3 PGLS PGRMC2 PHC2 PHF1 PHF11 PHF12 PHPT1 PI4KB PIK3AP1 PITPNA PITPNM2 PKD2 PLA1A PLEKHM2 PLIN3 PLP2 PLPP3 PLSCR1 PLXNA1 PML PNPT1 PNRC1 PNRC2 POLDIP2 POLR1D POLR2A POLR2L POM121 PPIB PPM1K PPP1R15B PPP1R37 PPP2R5B PPP4C PPP6R2 PPT1 PRDX2 PRKD2 PRPF40A PRR14 PRRC2A PRSS8 PSMA3 PSMB8 PSME1 PSMF1 PSPC1 PTPN23 PTPRN2 PTTG1IP PYGO2 QARS1 QRICH1 QSOX1 RAB1A RAB3B RAB4A RAB8A RABGAP1L RABGGTB RACK1 RAD23B RANBP3 RAVER1 RBM15B RBM33 RCAN2 RCN1 RDH11 REC8 RELL1 RETREG3 RFX3 RGS4 RIGI RNF19B RNF213 RNF31 RNF4 RNF40 RNPS1 RRBP1 RSAD2 RTF1 RTN4RL2 S100A6 SACK1F SAMD9 SAMHD1 SCAMP2 SCAMP5 SCARB2 SCGN SDF4 SEC11A SEC11C SELENOK SERPINF2 SEZ6L2 SF3A2 SFXN1 SGTA SH3RF2 SH3YL1 SHFL SHISA5 SIL1 SLC12A7 SLC25A11 SLC25A3 SLC25A6 SLC30A1 SLC35F6 SLC35H1 SLC38A7 SLC7A2 SLFN5 SMAD5 SMARCB1 SMARCD1 SMG5 SMTN SNRPC SNX1 SOCS6 SP100 SP110 SPATS2L SPECC1L SPINT1 SPINT2 SQSTM1 SRCAP SREBF1 SRP68 SRRM1 SRSF3 SSR4 SSTR2 ST14 STAP2 STAT1 STAT2 STMN2 STRIP1 STRN4 STX1A STXBP1 SUMO3 SYMPK SYVN1 SZRD1 TAF7 TAP1 TAP2 TAPBP TATDN2 TBC1D9B TBCC TCF25 TDRD7 TENT5A TGOLN2 THUMPD1 TIMM44 TIMP2 TM4SF4 TM9SF2 TM9SF4 TMA7 TMBIM1 TMED1 TMED9 TMEM184B TMEM256 TMEM62 TMEM9 TMSB10 TNFSF10 TOM1L1 TOMM7 TPD52L2 TPM1 TRAK1 TRIM14 TRIM21 TRIM25 TRIM26 TRIM5 TRIM56 TRIP12 TSTD1 TXLNA TXNDC11 TXNDC15 UAP1L1 UBA52 UBA7 UBE2L6 UBE2Q2 UCK1 UFC1 UNC5C UNC93B1 UQCRB UQCRQ USP18 USP22 USP25 VEGFA VIM VPS39 VPS4A VSTM2L VTN VWA5B2 WASHC4 WIPF2 WSB2 XAB2 XIAP XKR7 YEATS2 YJU2 YKT6 YWHAG YWHAQ ZBTB4 ZC3HAV1 ZCCHC2 ZFAND3 ZFP36 ZMIZ2 ZNF264 ZNF362 ZNF544 ZNF609 ZNF638 ZNF687 ZSCAN18 ZSCAN29

Column: mmc7.xlsx-Sheet1-Table_3_α_cells_MDA5627_-_24_h_control_vs_poly_I_C
Genes (165): ABHD16A ACP1 ACTG1 ADAR AKAP11 AKAP8 AMPD2 ANKRD40 APH1A ARPP19 ARRDC3 ASS1 ATF3 ATP5MC2 ATP6V1G1 BAHD1 BASP1 BCAM BCL2L1 BEX2 BLTP2 BRD4 BTG2 C19orf53 C1QL1 CADPS CALCOCO2 CAMK2N1 CBX6 CD81 CD99 CD99L2 CHKA CIC CLU CNPY3 COL6A2 COMMD7 CORO1B COX4I1 COX7A2 CPSF2 CYSTM1 DCAKD DHRSX DIP2C DNAJC5 DUSP1 DUSP3 ECHS1 EPM2AIP1 ERGIC2 ESYT1 ESYT2 F10 FAM222A FBXO2 FMC1 FNIP2 FUS GDF11 GNAZ GPX4 GRIPAP1 GRSF1 GTF2A2 H2AJ HEPACAM2 HEXB HSP90AB1 HSPA5 HUWE1 IARS2 IDI1 IRAK1 ISCU JAZF1 JUN JUP KIF12 KRT18 LCOR LENG8 LRP10 LRRC41 M6PR MAGED2 MAP2K2 MAP3K4 MCF2L MFAP2 MMP24OS MT-CO1 MT-CO2 MYH10 NAXE NDUFA7 NDUFC2 NDUFS5 NECAB3 NEU1 NONO NPC2 NRSN2 NUTF2 OTUB1 OTUD5 PATZ1 PCDHA4 PDZD8 PEMT PGF PKDCC PLCB4 PLP2 PLPPR1 PMPCB PNRC1 POLR1D PRDX6 PRPSAP2 PSMD11 PSMF1 RAD23A RNF208 RNH1 RTRAF SCFD1 SEC14L1 SEC24B SEC62 SEPHS2 SERF2 SERPINF2 SGTA SH3BGRL3 SLC38A7 SLC3A2 SLC7A2 SMAD2 SPCS1 SRP9 SRPRA STX1A TASOR TATDN2 TIMM17B TIMM8B TMEM59L TSKU TUBGCP2 UFM1 VWA5B2 WDFY3 WDR74 WEE1 WNK1 XBP1 YPEL5 ZC3H15 ZDHHC1 ZDHHC5 ZDHHC9 ZFHX3 ZNF821

Column: mmc7.xlsx-Sheet1-Table_4_α_cells_MDA5627_-_48_h_control_vs_poly_I_C
Genes (495): ABCD3 ACADVL ACAP3 ACTB ACTR1B ADCY2 ADGRL1 AGPAT1 AKAP8 AKT1 ALDH1A1 ALPK3 AMFR AMPD2 ANAPC16 ANKLE2 ANKRD11 AP3D1 APLP1 AREL1 ARHGAP35 ARHGEF10L ARID1B ARL6IP4 ARL6IP5 ARRDC4 ASAH1 ATN1 ATP5IF1 ATP6AP2 ATP6V0E1 ATP6V1A ATP9A ATRAID B2M BAG1 BCAM BCAP31 BCAR1 BCAT2 BCL2L1 BEX4 BICDL1 BRD4 BSG BTBD1 BTBD2 BTG2 C12orf75 C19orf53 C1orf122 CACNA1H CACNA2D1 CADM4 CADPS CALM1 CALM2 CAMSAP3 CANX CAPN1 CBFA2T2 CBX6 CCDC124 CCNG1 CCNL2 CCT6A CD276 CD81 CD99 CDC42EP2 CDC50B CDH1 CDK16 CELF3 CENPB CFL1 CHD4 CHGB CHLSN CHMP4B CHPF CHPF2 CIC CKAP4 CKB CLDN7 CLK1 CLPTM1L CLSTN3 CMTM6 CNNM3 CNPY3 COL6A1 COMMD6 COMMD7 COX6C CPD CRMP1 CRTC2 CSNK1D CST3 CYB5R3 CYTH2 DCTN1 DDR1 DDRGK1 DDX3X DEAF1 DIP2C DMAC1 DMTN DNAJA1 DNAJC5 DNM2 DPP7 DRAP1 DTNA DUSP10 DUSP4 DVL1 DVL3 ECH1 EEF1A2 EEF2 EHMT1 EIF1 EIF1B EIF2S3 EIF3H EIF3L EIF4A2 EIF4B EIF4G2 EIF6 ELF3 EMC10 EMC4 ENO2 ENPP4 ENSA EPCAM EPM2AIP1 EPN1 EPS8L2 ERH ERLEC1 ERO1B ESD ETFB EVA1B FAM241B FASN FASTK FBRSL1 FGD4 FNDC3A FOS FOXA1 FOXA2 FOXO1 FOXP4 FURIN FZR1 GAA GCLM GINM1 GLS GNAI1 GNAI2 GNAO1 GNAZ GNG10 GNPTG GOLM2 GOLPH3 GPAT4 GRIA3 GRIPAP1 GRK2 GRN GSE1 GSTM3 H1-0 H1-10 H2AJ HADHA HADHB HDGF HINT1 HNRNPK HOOK1 HSD17B14 HSP90B1 HSPA5 HSPD1 HSPH1 IARS2 ID1 IDI1 IER2 IGFBP2 IGFBP5 INPPL1 INSM1 IP6K2 IQSEC1 IRAK1 IRF2BPL IRX1 IRX2 ISCU ITFG1 JUND KCNH6 KDELR2 KIF12 KIF1A KIF5C KLF4 KLF6 KRTCAP2 LAMP2 LAPTM4B LASP1 LDHB LENG8 LINGO1 LIPA LLGL2 LMNA LPCAT1 LRCH4 LRP11 LRP3 LRPAP1 LSS LTAP1 LUC7L3 LY6H LZTS3 MAFB MAN1A1 MAN2A2 MANSC1 MAP2K2 MAP3K12 MAP7 MAP7D1 MAPK13 MAPK3 MAPKAPK2 MARCHF8 MARCKS MAVS MCF2L MCFD2 MEF2A MEST MICAL1 MICOS10 MID1IP1 MIMS2 MLLT6 MLXIPL MMGT1 MMP24OS MOB1B MORF4L2 MOV10 MRTFB MT-ATP6 MT-CO1 MT-CO3 MT-CYB MT-ND1 MT-ND2 MT-ND3 MT-ND4 MT-ND4L MT-ND5 MTCH1 MTG1 MTSS2 MYH14 MYO18A NAA20 NACC1 NADK NCKAP1 NCOR2 NDFIP1 NDST1 NDUFA5 NDUFB1 NDUFB11 NDUFV3 NECTIN1 NECTIN2 NEGR1 NHERF1 NIBAN2 NME3 NOP53 NPC2 NRSN2 NUCB1 NUDC NUMA1 OAZ1 OBSL1 OCIAD1 OFD1 OSBP OTUB1 P4HB P4HTM PCED1A PCGF2 PCSK1N PDCD4 PDIA3 PDK3 PDLIM4 PEBP1 PFDN5 PGAP6 PGPEP1 PHC2 PI4KA PIGQ PKN1 PLCB4 PLD3 PLPPR2 PLPPR5 PLXNB1 PLXNB2 PNISR PNN PODXL2 POLR2G POMGNT1 PPIB PPP1R1A PPP2R3B PPP6R1 PRDX4 PRDX6 PRKAR1A PRKCSH PRRC2A PSMD10 PTMS PTPN23 PTPRN2 PTPRS QPRT RAB11A RABGGTB RAD23A RANBP3 RAP1A RASD1 RBM10 RBM39 RBM47 RBMX RCN1 REEP5 RFK RGL3 RGS4 RHBDD2 RNF11 RNF128 RNF208 RNPS1 RRBP1 RTN4RL2 SAP18 SCAF1 SCAMP4 SCARB2 SCOC SDF4 SEC11A SEC11C SERF2 SERINC1 SERPINF2 SERPINI1 SGSM3 SH3GLB1 SH3GLB2 SHC2 SKI SLC25A46 SLC25A5 SLC30A8 SLC39A11 SLC39A9 SLC7A2 SMARCB1 SMG5 SMIM30 SMIM32 SMTN SNRPB2 SNX3 SPATA20 SPCS1 SPG21 SPG7 SPINT1 SPPL2B SPTAN1 SPTBN1 SPTBN4 SPTSSB SQSTM1 SREBF2 SSR3 SST STAT6 STK25 STMP1 STT3B STX1A SUMO3 SUPT5H SYMPK SYT4 SYT7 SYVN1 TAF10 TATDN2 TBC1D9B TCEA2 TCF25 TCP1 TERF2IP TGOLN2 TIAL1 TM9SF2 TM9SF3 TMA7 TMBIM6 TMED1 TMEM126B TMEM176A TMEM259 TMEM59 TMUB1 TOB1 TPD52L2 TPRG1L TRAF4 TRAPPC5 TSPAN3 TSPAN7 TSSC4 TTC3 TTR TUBA1B TUSC3 UBA1 UBE2D3 UBL3 UBN1 UBXN6 ULK1 UNC13A UNC13B UNC5C UQCRC1 USF2 USP22 VBP1 VEGFA VIM VWA5B2 WDR6 WDR83OS WSB1 XBP1 YIPF3 YME1L1 YTHDF3 ZBTB7A ZCCHC3 ZFHX3 ZNF467 ZNF513 ZNF638 ZNF664

Column: mmc7.xlsx-Sheet1-Table_5_α_cells_MDA5627_-_24_h_control_vs_CVB3
Genes (226): ABL1 AGO1 AKAP9 ALDH1A1 ALPK3 ANKRD10 ANO9 AP1G2 AP3D1 APLP1 ARGLU1 ARID3A ARPP19 ASH1L ASXL1 ATN1 ATP5F1B ATP5MG ATP6V0B ATP6V1G1 B2M BCAP31 BCAR1 BEX4 BRWD3 BSG BTBD2 BTG2 CADPS CALCOCO2 CAPRIN2 CBFA2T2 CBX4 CCNL2 CD59 CDCP1 CELF3 CHD4 CHD7 CHGB CHKA CLIP2 CLSTN3 CLU CNBP COA3 COL27A1 COPG1 COX16 COX6C COX7A2 COX7C CPSF2 CREBZF CSNK1E CSTB CYB5R3 DCAF8 DENND4B DIDO1 DPP7 DRAP1 DUSP1 ECHDC2 ECHS1 EEF2 EGR1 EMC10 EP300 EPS8L2 ERGIC2 FAM199X FBRSL1 FBXO2 FBXW7 FOS FOSB FOXP1 FOXP4 FUNDC1 FUS GLB1 GRIPAP1 H2AJ HECTD4 HINT1 HOOK3 HSD17B4 HSP90AB1 HSP90B1 HSPA5 ITM2B JAZF1 JUN JUND KANSL1 KIDINS220 KIF12 KIF1A KMT2C KMT2D LAMA5 LENG8 LINGO1 LIPA LLGL2 LMAN1 LRPAP1 LRRC4B LSM7 LUC7L LUC7L3 MAB21L4 MAGED2 MARCKS MCF2L MDM4 MEIS1 MEX3D MIF MT-CO1 MT-CO2 MT-ND3 MT-ND4 MT-ND6 MUS81 MYH14 MYO18A MYO1C NAA20 NCOR2 NDFIP1 NEU1 NIPBL NONO NPDC1 NR4A3 PABPC1L PAPOLA PARD3B PATJ PCED1A PCGF3 PFDN5 PI4KA PKN1 PLEC PLEKHA6 PMAIP1 PMPCB PNISR PPL PRAF2 PRDX4 PRKAR1A PROC PROX1 PRPF38A PRPS1 PRRC2A PSMB1 PSMB4 PTMS RABGAP1L RAD23A RAP1GAP2 RBM6 RERE RGL3 RIMBP2 RNF208 RNF8 RSRP1 RTRAF SACK1H SAFB SCARB2 SCGN SCP2 SEC62 SERF2 SETD5 SH3PXD2A SLC25A1 SLC25A13 SLC37A4 SLC9D1 SMAD2 SMIM26 SNRPN SNU13 SPCS1 SPG7 SPOPL SPTSSB SRF SRM SRPRA STX1A TBC1D9B TBL1X TERF2IP TIMP1 TM9SF3 TMEM175 TPM1 TRAK1 TRAPPC4 TRPT1 TSPYL4 TTR TUBGCP2 TUT4 TXNIP TZMP1 UBR4 UBXN6 UQCRQ USF2 VIL1 VPS35 WNK1 WSB1 YIPF6 ZNF292 ZNF821

Column: mmc7.xlsx-Sheet1-Table_6_α_cells_MDA5627_-_48_h_control_vs_CVB3
Genes (373): ABCD3 ACADVL ACTB ACTR10 ACTR1B ADAM10 AGPAT1 AKIRIN1 ALCAM AMPD2 ANKRD13D APLP1 ARHGEF10L ARL6IP1 ARL6IP4 ARL6IP5 ARMCX3 ARX ATN1 ATP5F1D ATP5MK ATP6AP2 ATRNL1 BCAM BEX3 BMPR1A BRD4 BSG C12orf75 C19orf53 CACNA2D1 CADM4 CALM2 CALM3 CAND1 CANX CAPN1 CCNG1 CCT6A CD200 CD63 CD81 CD99 CD99L2 CDC50A CDH2 CEBPZOS CELF3 CFL1 CHLSN CHST9 CIRBP CLK1 CLOCK CMTM6 COA3 COA4 COL6A1 COMMD6 COMMD7 COPB1 CPD CPSF2 CSDE1 CST3 CUL4B CYB5R3 CYCS CYP4V2 DCAKD DDR1 DDX3X DENND4C DICER1 DNAJA1 DPH3 DST DVL1 ECH1 EEF1A2 EGFL7 EGR1 EIF1 EIF1B EIF2S3 EIF3H EIF3L EIF4A2 EIF4B EIF4G2 EIF6 ELL2 ELOB EMC10 ENO2 EPCAM ERLEC1 ERO1B ESD EVA1B FASN FASTKD2 FMC1 FNDC3A FOS FOXP4 FTH1 FURIN FUS GLS GNAI1 GNAZ GNB2 GNS GOLGA7 GOLM2 GRINA GRIPAP1 GRK2 GSTA4 H2AJ HADHB HAPSTR1 HMGCR HNRNPA2B1 HNRNPU HSD17B14 HSP90AA1 HSP90B1 HSPA1B HSPA5 HSPD1 IDS IFNAR1 INPPL1 IP6K2 IRAK1 IRX2 ISL1 ITFG1 ITM2C ITPK1 JUNB KCTD12 KIDINS220 KIF12 KIF5B KLHL42 KPNB1 LAMP2 LAMTOR3 LAPTM4A LARP4 LDHB LENG8 LINGO1 LLGL1 LLGL2 LRIG3 LRP11 LY6H MAB21L4 MAL2 MAN1A1 MAOA MAP2K2 MAP2K4 MAPK1 MAPK6 MAPRE1 MARCKS MBTPS2 MCF2L MEST METTL9 MIB1 MICOS10 MIMS2 MINK1 MKKS MKLN1 MMGT1 MMP24OS MOAP1 MOB1B MORF4L2 MPC2 MT-ATP6 MT-CYB MT-ND1 MT-ND2 MT-ND4 MT-ND4L MT-ND5 MXRA7 NAA20 NCBP3 NCKAP1 NDST1 NDUFA13 NDUFA5 NDUFC2 NECTIN2 NHERF1 NIBAN2 NIPSNAP1 NOP10 NPC2 NRCAM NRXN1 NUDC NUFIP2 OCIAD1 OTUB1 P4HA2 PAK2 PARM1 PBXIP1 PCGF5 PCSK1N PDE3B PDE4D PDIA3 PEBP1 PEMT PFDN5 PFN1 PFN2 PGLS PIGQ PJA2 PLD3 PLPPR5 PPDPF PPL PPP3R1 PRAF2 PRDX2 PRDX3 PSAP PTEN PTMS PTOV1 PTPRN2 PUM2 QPRT RAB10 RAB3IP RAB4A RABGGTB RANBP3 RAP1A RAP1GAP2 RAP2C RBM39 RBMX RC3H2 RCN1 REEP5 RFK RFX6 RHBDD2 RLIM RNF11 RNF13 ROMO1 RRAGD RRBP1 RTN3 RTN4RL1 SC5D SCAMP4 SCARB2 SCD SCG3 SCG5 SEC11A SENP6 SERPINI1 SEZ6L2 SH3GLB1 SH3YL1 SHISA5 SLC22A17 SLC25A33 SLC25A46 SLC25A5 SLC26A11 SLC29A4 SLC30A8 SLC30A9 SLC36A4 SLC39A11 SMARCA2 SMARCB1 SMIM10L1 SMIM19 SMIM30 SMIM32 SNRPN SNX1 SNX3 SOCS5 SPG21 SPOCK3 SPTLC2 SPTSSB SQSTM1 SRSF3 SSR3 SST ST13 STMP1 STT3B SUCO SYT4 SYT7 TAF9 TBC1D9B TBL1XR1 TCF25 TCTN1 TERF2IP TGOLN2 TIMCC TIMM9 TLK1 TM9SF2 TM9SF3 TMA7 TMED7 TMEM126B TMEM129 TMEM167A TMEM230 TMEM50B TMEM59 TMTC1 TOB1 TPD52L2 TRAM1 TRAPPC5 TSC22D1 TSPAN3 TUBA1B TUSC3 UBE2D3 UBE2R2 UBL3 UBXN6 UFM1 UNC5C UQCRB USP3 USP32 USP9X VDAC1 VPS4A VTI1B WBP1 WFS1 WSB1 XBP1 XIAP YTHDF3 ZBED11 ZFAND2B ZKSCAN1 ZMYM2 ZNF146 ZNF638 ZNF644 ZNF664

Column: mmc7.xlsx-Sheet1-Table_7_β_cells_MDA5627_-_24h_control_vs_IFNα
Genes (501): AACS ABAT ABL1 ACADVL ACTB ACTG1 ACVR1C ADAR ADCY1 ADCY2 AGAP1 AGO2 AGRN AHCY AHI1 ANKFY1 ANXA6 APMAP APOL2 APOL6 ARB2A ARCN1 ARFGAP1 ARL15 ARSI ASB1 ATP5IF1 ATP5MC2 ATP5ME ATP5MG ATP5PB ATP6V1H ATP9A ATRNL1 ATXN2 AZI2 B2M B3GAT1 BLTP2 BRD4 BRI3 BST2 BTN3A2 C19orf53 C1QL1 C4orf33 C6orf62 CACNA1D CACNA2D1 CADM3 CADPS CALCOCO2 CALD1 CALM3 CALR CAMK2N1 CARS2 CASTOR2 CBR1 CBX6 CCNB1IP1 CCNY CCT6A CD164 CD59 CD68 CD74 CDC42BPB CDH1 CDS2 CEACAM1 CEBPZ CERK CHD4 CHMP5 CIRBP CLCN3 CLCN4 CLN3 CLN8 CMPK2 CMTM4 CMTR1 CNOT11 CNP CNTN1 COMMD6 COPG1 COX20 COX7A2 COX7A2L CREG1 CRELD1 CTSA CTSB CTSL CTXN1 CUL3 CXorf38 DAB2IP DCAF7 DCDC1 DDB1 DDR1 DDX24 DDX60 DDX60L DIP2C DLG4 DNASE2 DNPEP DPH5 DPYSL2 DST DSTN DTX3L ECE1 ECHS1 EEF1A2 EEF1B2 EEF1G EEF2 EFNB1 EGR1 EIF1 EIF1B EIF2A EIF2AK2 EIF2S3 EIF3A EIF3D EIF3E EIF3F EIF3H EIF3L EIF4A2 EIF4B EIF4EBP2 ELL2 ENPP2 ENTPD6 EPCAM EPHX1 EPS8L3 EPSTI1 ERAP1 ERG28 ERO1B ESYT1 EVL EYS FARP1 FASN FKBP1B FOCAD GABARAP GABRB3 GDAP1 GDI2 GET1 GNAQ GNG10 GNS GOLGA7 GPAT4 GPR180 GPX4 GPX7 GRIA3 GRINA GRN GSE1 GSTK1 GTPBP1 GYG2 H1-0 H1-10 H2BC21 H3-3A HABP4 HADHA HECTD4 HELZ2 HERC5 HERC6 HEXA HIPK2 HM13 HNRNPUL1 HSD17B14 HSP90B1 HSPA5 HSPA8 HSPD1 HYOU1 IARS2 IDS IFI16 IFI27 IFI30 IFI35 IFI44 IFI44L IFI6 IFIH1 IFIT1 IFIT3 IFIT5 IFITM3 IFT57 IGF1R IMMP1L IMPDH2 INSR IP6K1 IRAK1 IRF7 IRF9 ISG15 ISG20 ITGA3 ITM2B ITM2C KCNMA1 KDELR2 KIF12 KIF5C KRT7 LAP3 LEPROTL1 LGALS3BP LGMN LIPA LONRF2 LRATD2 LRP11 LRP5 LRPPRC LRRC41 LY6E M6PR MACF1 MAFB MAGED1 MAGT1 MAP1B MAP2 MAP2K2 MAP2K6 MAP3K15 MAP6 MAPK3 MARCKSL1 MAX MDK MED29 MED8 MEGF8 METRN MGAT4B MIA3 MICOS10 MIF MOV10 MT-ATP6 MT-CYB MT-ND3 MT-ND4 MT-ND5 MTA1 MTSS2 MVB12B MX1 MYD88 MYDGF MYL6B NAPA NBEA NCBP2AS2 NCSTN NDEL1 NDUFA2 NDUFAB1 NDUFAF8 NDUFC2 NDUFV3 NECTIN2 NEU1 NFE2L1 NHEJ1 NLRC5 NMT1 NONO NOP53 NPDC1 NRXN1 NSA2 NSMF NT5C3A NT5DC2 NUB1 NUCB1 OAS1 OAS3 OAZ1 ODC1 OGFR OLA1 OPTN ORAI2 P4HA2 PABPC4 PAM PAPSS2 PARP10 PARP12 PARP14 PARP9 PATL1 PCMTD1 PDE4D PDIA3 PDIA6 PFN1 PGLS PGRMC2 PHF11 PHKA2 PHKB PI4KB PIK3AP1 PITRM1 PJA2 PLA1A PLEKHF2 PLSCR1 PLXND1 PML PNPT1 PNRC1 POLR2B PPIB PPM1K PPP1R15B PPP1R9B PPP2R5B PRAF2 PRDX5 PREPL PRKACA PRKD2 PRKDC PRPS1 PSD3 PSMB10 PSMB8 PSMB9 PSMD7 PSME1 PSMF1 PTPRF PTPRN2 PTPRS PYGO2 QARS1 RAB13 RAB22A RAB3B RAB4A RABGGTB RBCK1 RCN1 RETREG3 RFX3 RIGI RIMS2 RING1 RNF11 RNF19B RNF213 RNF43 RSAD2 RTRAF RUNDC3A RUSF1 S100A6 SAMD9 SAMHD1 SART1 SAT2 SCARB2 SEC11A SEC61A1 SELENOF SELENOH SEMA4B SERBP1 SERPINB9 SETD5 SGCD SH3BGRL SH3YL1 SHFL SHISA5 SHOC2 SIL1 SKI SLC12A7 SLC25A1 SLC25A4 SLC25A5 SLC25A6 SLC26A11 SLC37A4 SLC38A3 SLC7A2 SLC9D1 SMIM32 SND1 SOS2 SP100 SP110 SPATS2L SPINT2 SRP9 SRPRA SRSF5 SST ST6GAL1 STARD4 STARD5 STAT1 STAT2 STMN2 STX16 SUMO3 SWI5 TAP1 TAP2 TAPBP TARBP1 TCF25 TCN2 TDRD7 TENT5A TFRC TIMM10 TM9SF4 TMBIM1 TMEM62 TMSB10 TNFSF10 TOMM20 TOMM5 TPM1 TRAPPC1 TRAPPC4 TRIM14 TRIM21 TRIM25 TRIM26 TRIM5 TRIM56 TSR3 TTC3 TUBB3 TXLNA TXNL4A UBA7 UBC UBE2G2 UBE2L6 UBE4B UBL3 UFC1 UNC13A UNC50 UNC80 UNC93B1 UQCRB USF2 USP18 USP25 USP34 USP9X UTP6 VAT1 VPS39 VWA5B2 WDFY1 WDR13 WDR74 XAB2 YKT6 ZBTB46 ZC3H15 ZC3HAV1 ZCCHC2 ZFP36L2 ZNF821 ZNFX1

Column: mmc7.xlsx-Sheet1-Table_8_β_cells_MDA5627_-_48h_control_vs_IFNα
Genes (374): ABAT ACTG1 ADAR ADCY1 AGPAT1 AGRN AHCY ANAPC11 ANKFY1 ANXA6 APLP1 APMAP APOB APOL2 APOL6 ARHGEF10L ARL3 ARL6IP4 ARPC3 ARRDC3 ASB1 ATIC ATP5F1A ATP5F1B ATP5F1E ATP5MC2 ATP5ME ATP5MG ATP5PB ATP6V1H ATP9A B2M BBLN BST2 BTN3A2 C12orf57 C1QL1 C1orf122 C4orf33 C6orf62 CACNA2D1 CALR CAMK2N1 CAPN2 CASTOR2 CBX5 CBX6 CCNB1IP1 CD63 CD68 CD74 CDKN1C CEACAM1 CERK CHGA CHGB CHMP2A CHMP3 CHMP5 CHPF CIRBP CLN3 CLTA CMPK2 CMTM4 CMTR1 CNIH2 CNP CNTN1 COX4I1 COX7A2 COX7C COX8A CSDE1 CST3 CSTB CTSA CYP51A1 DCDC1 DDB1 DDR1 DDX60 DDX60L DHCR24 DHRS2 DNAJA1 DPH5 DPYSL2 DTX3L ECE1 EDIL3 EEF1A2 EEF1B2 EEF1G EEF2 EIF1 EIF1B EIF2AK2 EIF3E EIF3F EIF3H EIF3L EIF4A2 EIF4B EIF6 ENO1 ENO2 ENPP2 ENTPD6 EPCAM EPS8L3 EPSTI1 ERO1A EVA1B FAR1 FARP1 FASN FLYWCH2 FMR1 GABARAP GCG GCHFR GDI2 GNAQ GNB2 GNG4 GNS GPX4 GRINA GRIPAP1 GTPBP1 GTPBP2 H1-0 H2BC21 H3-3A HADHA HELZ2 HERC5 HERC6 HEXB HIGD2A HIPK2 HNRNPUL1 HOOK1 HPN HSD17B14 HSH2D HSP90AB1 HSPA8 HTRA1 HUWE1 IDS IFI30 IFI35 IFI44 IFI44L IFI6 IFIH1 IFIT1 IFIT3 IFIT5 ILRUN IMPDH2 INS INSM1 IRF9 ISG15 ISYNA1 ITM2C IWS1 JUNB KCNK16 KCNMA1 KLHDC8B KRT7 LAMP2 LAP3 LENG8 LEPROTL1 LGALS3BP LGMN LINGO1 LNPEP LONRF2 LRATD2 LY6E MAGED1 MAP1B MAP1LC3A MDK MDM4 MIF MLLT6 MMAB MOV10 MT-CYB MT-ND4L MTA1 MTCH1 MX1 MYD88 MYL6B MYO18A NAPA NBEA NCOA4 NDUFA13 NDUFA2 NDUFAF8 NDUFC2 NDUFS5 NEURL1 NFKBIZ NHERF1 NHP2 NHSL3 NOP53 NR3C1 NREP NRXN1 NSA2 NSMF NT5C3A NT5DC2 OAS1 OAS3 OAZ1 ODC1 OGFR OPTN ORAI2 OS9 PAPSS2 PARK7 PARP10 PARP12 PARP14 PARP9 PBXIP1 PCBD1 PCGF3 PCSK1N PCYOX1 PDIA3 PDIA5 PFDN5 PGLS PGRMC2 PHPT1 PLIN3 PLSCR1 PLXNA2 PML PNPT1 PNRC1 POLR1D POLR2L POM121 PPIB PPM1K PPT1 PRDX2 PRKD2 PSAP PSMB10 PSMB5 PSMB8 PSME1 PTPRN2 PTPRS QARS1 QPRT RAB13 RAB3B RAB4A RABGAP1L RABGGTB RACK1 RANBP3 RCAN2 RCN1 RFX3 RIGI RIPK1 RNASE4 RNASEK RNF213 RSAD2 RUNDC3A S100A6 SAMD9 SAMHD1 SAT2 SCARB2 SCG5 SCGN SEC11A SERF2 SERPINI1 SEZ6L2 SF3B3 SHFL SHISA5 SIL1 SLC12A7 SLC25A3 SLC25A6 SLC30A1 SLC7A2 SLC9D1 SMG5 SMIM32 SND1 SNX1 SOS2 SP100 SP110 SPATC1L SPATS2L SSR4 STAT1 STAT2 STX10 STX1A SUMO3 TAP1 TAP2 TAPBP TBCC TDRD7 TENT5A TIMM10 TIMM13 TIMP1 TMED3 TMEM62 TMSB10 TNFSF10 TOM1L1 TOMM20 TOMM7 TRIM14 TRIM21 TRIM25 TRIM56 TRIP12 TUBB3 TXNDC5 TXNL4A UBA52 UBA7 UBE2L6 UFC1 UNC93B1 UQCRB USF2 USP18 USP25 VAT1 VWA5B2 WASHC4 WDR13 WFDC2 WSB2 XAB2 XIAP XKR7 YKT6 YWHAQ ZC3HAV1 ZCCHC2 ZFAND3 ZNF638 ZSCAN18

Column: mmc7.xlsx-Sheet1-Table_9_β_cells_MDA5627_-_24h_control_vs_poly_I_C
Genes (117): ABHD16A ACTG1 ADAR AKAP11 AMPD2 ARPP19 ATP5IF1 ATP5MC2 ATP6V1G1 BASP1 BEX1 BEX2 BUB3 C19orf53 CALCOCO2 CAMK2N1 CCNDBP1 CD81 CD99 CFL1 CHAMP1 CIC COG1 COMMD7 COX4I1 DCAF7 DCAKD DIP2C DMAC2L DNAJC5 EGR1 EPM2AIP1 ERGIC2 ESYT1 F10 FFAR1 FUS GRIPAP1 GRSF1 GTF2A2 H2AJ HAX1 HEXB HSP90AB1 HUWE1 IARS2 IDI1 INTS14 IRAK1 ISCU ITGA3 JAZF1 JUP KIF12 KRT18 LENG8 M6PR MAGED2 MMP24OS MT-CO2 MYDGF MYH14 NDUFB11 NDUFC2 NEU1 NONO NRSN2 OTUB1 OTUD5 PGF PHF6 PIP4P2 PLP2 PNRC1 POLR1D PRDX6 PSMD13 PSMF1 PTMS RABL6 RAD23A RNF167 RNF208 RNH1 ROCK1 RTRAF SCFD1 SEC62 SEPHS2 SERF2 SERPINF2 SGTA SMAD2 SNRPN SPCS1 SRP9 SRPRA SRSF5 STX1A TBL1X TIMM17B TMEM181 TPM1 TRIM9 TSR3 TUBGCP2 UBA52 UBE2D3 UFM1 VKORC1 WDFY3 WDR74 WNK1 XBP1 ZC3H15 ZDHHC5 ZNF821

Column: mmc7.xlsx-Sheet1-Table_10_β_cells_MDA5627_-_48h_control_vs_poly_I_C
Genes (166): ACTB ADCY2 AGMAT AGPAT1 AKIRIN1 AMPD2 ANKRD11 AP1S1 ARHGAP35 ARL6IP4 ARL6IP5 ARMCX3 ATP5IF1 ATP5PB ATP6AP2 ATP6V0E1 ATP9A BEX4 BPNT1 BPNT2 BSG BTBD1 C11orf71 CACNA2D1 CALM1 CALM2 CCT6A CD63 CERKL CHCHD7 CHM CLK1 CLPTM1L CMTM6 DENND2A DNMT3A EEF2 EIF1 EIF1B EIF3H EIF3J EIF3L EIF4A1 EIF4A2 EIF6 EMC10 EMC7 ENO2 EPCAM EPM2AIP1 ERLEC1 ESD FDFT1 FGD4 FNDC3A GCG GNAI2 GOLM2 GOLPH3 GRIPAP1 H1-10 HACD3 HADHB HIPK3 HNRNPH2 HOOK1 HSP90AA1 HSP90B1 HSPA5 HSPA8 ID1 IER2 IFNAR1 ISCU ITFG1 JUND KDELR2 KIF12 KLHL21 KRTCAP2 LENG8 LINGO1 LMAN1 LRPAP1 MAL2 MAN1A1 MANSC1 MAP2K2 MAP9 MAPK3 MARCHF8 MARCKS MEST MLLT6 MMGT1 MORF4L2 MT-ATP6 MT-ND5 MTCH1 MUL1 MYH14 MYO18A NDFIP1 NDUFA5 NME2 NME3 NPC2 OAZ1 OCIAD1 OTUB1 PAFAH1B2 PCSK1N PDIA3 PLPPR5 PLS3 PRDX4 PRKAR1A PSMB5 PSMC3 PSMD10 PTMS RAB1A RAB2A RCN1 REEP5 RNF11 SCD SDF4 SEC24D SERF2 SERINC1 SH3GLB1 SLC25A5 SLC2A13 SLC30A8 SLC39A14 SNRPB2 SNX3 SPCS1 SPTBN4 SRP9 SSR3 SST STK25 TAX1BP1 TBC1D9B TIAL1 TM9SF2 TOB1 TPRG1L TRAM1 TSPAN3 TSPAN7 TUBA1B TUBB3 TUSC3 TXNDC17 UBE2D3 UBL3 VAMP2 VLDLR WSB1 XBP1 ZMAT2 ZNF146 ZNF638

Column: mmc7.xlsx-Sheet1-Table_11_β_cells_MDA5627_-_24h_control_vs_CVB3
Genes (139): ABL1 ANO9 AP1G2 ARGLU1 ASCC3 ASXL1 ATP5F1B ATP5MG BAZ2B BCAR1 BEX3 BPTF C2CD5 CADM1 CADPS CALCOCO2 CCNL2 CCSER1 CDK5RAP3 CHD4 CHD7 CHGB CIRBP COA3 COL18A1 COPG1 COX7A2 CPE CREBZF CSNK1E CSTB CTBP2 DDX17 DYNC1I2 EML6 EPS8L2 FAM199X FBRSL1 FBXW7 FMNL2 FUNDC1 FUS GALNT1 GCG GIPR GON4L GRIK2 HOOK3 HSP90AB1 HSPA4 HSPA5 IGSF9B JAZF1 KCNJ6 KIF12 LENG8 LMAN1 LSM7 LUC7L LUC7L2 LUC7L3 MAB21L4 MAGED2 MIF MINDY2 MLXIPL MT-CO1 MT-CO2 MT-CO3 MT-CYB MT-ND3 MT-ND4 MT-ND6 MTCL3 MTMR12 MYO18A MYO1C NCBP1 NF1 NKX2-2 NONO PAPOLA PATJ PCGF3 PIK3C2B PILRB PLCB4 PNISR PRPF38A PRPS1 PSMB4 RABAC1 RBM28 RBM6 RGL2 RNH1 RSRP1 RTN3 RTRAF SCGN SETD5 SLC25A1 SLC6A4 SMAD2 SMPD1 SNRPN SPG7 SRM SRPRA SRSF4 SRSF8 SSBP4 STX1A SUGP2 SYT13 TBL1X TERF2IP TMEM178B TMEM37 TRAPPC5 TSPAN3 TTC14 TTC3 TTLL3 TUBGCP2 TUT4 USP34 VPS13B VPS52 WDR17 WDR74 WNK1 WSB1 ZNF195 ZNF337 ZNF638 ZNF655 ZNF821 ZRANB2

Column: mmc7.xlsx-Sheet1-Table_12_β_cells_MDA5627_-_48h_control_vs_CVB3
Genes (222): ACADVL ACTB ACTR10 ACTR2 ACVR1C ADAM10 AGPAT1 AKIRIN1 AMIGO2 AMPD2 APP ARHGEF10L ARL6IP4 ARL6IP5 ARMCX3 ASCC3 ATP2B1 ATP5MK ATP5PB ATP6AP2 ATRNL1 BEX3 BPNT1 BRD3 BTBD1 C12orf75 CACNA2D1 CAND1 CANX CASD1 CASK CCNG1 CCNY CCT6A CD46 CDC42BPA CDC50A CEBPZOS CIRBP COA3 COMMD7 CPD CPSF2 CSDE1 CUL4B CYCS CYP51A1 DCAF10 DCAF16 DCDC1 DENND4C DNAJA1 DNAJB9 DNM2 DPH3 DSP EIF1 EIF1B EIF2A EIF2S3 EIF4A2 EIF6 ELL2 ENO2 EPCAM ERLEC1 ERO1B ESD FAM3C FNDC3A GCG GFPT1 GNS GOLM2 GRIPAP1 GTF2E2 GTF2H5 HIPK3 HMGCR HMGN3 HNRNPA2B1 HSP90AA1 HSP90AB1 HSP90B1 HSPA1B HSPA5 IFNAR1 IMP4 IRAK1 ISCU ITFG1 KCMF1 KIF5B KLHL24 KLHL42 KRABD2 LAPTM4A LINGO1 MAL2 MAN1A1 MAN2A1 MAPK1 MAPK1IP1L MAPRE1 MEST METTL23 MGAT4A MIMS2 MINK1 MMGT1 MORF4L2 MT-ATP6 MT-CYB MT-ND1 MT-ND2 MT-ND4 MT-ND5 MXRA7 MYO3A NDUFA5 NECTIN2 NIPSNAP1 NOP10 NPC2 NRXN1 NUFIP2 NUS1 OCIAD1 PAM PARM1 PCSK1N PDIA3 PFN2 PGRMC2 PICALM PIKFYVE PJA2 PLPPR5 PLXNC1 PPDPF PPP3R1 PRAF2 PRDX3 PSMA2 PSMD10 PSME4 PTMS QPRT RAB10 RAB1A RAB2A RABGGTB RANBP3 RAP1A RBBP6 RCN1 REEP5 RFK RLIM RNF11 RRAGD RTN4RL1 RTRAF SCD SCG3 SEC24D SENP6 SESTD1 SGCD SH3GLB1 SH3YL1 SLC25A11 SLC25A46 SLC25A5 SLC30A8 SLC30A9 SMIM10L1 SMIM30 SNRPB2 SNX1 SNX3 SPG21 SSR3 SST SSX2IP STMP1 STT3B TAX1BP1 TBL1XR1 TCEAL8 TERF2IP TGFBR1 TIMCC TM9SF3 TMEM167A TMEM183A TMEM230 TNPO3 TPM1 TRAM1 TSC22D1 TSPAN3 TSPAN7 TUSC3 TUT4 UBE2D3 UBE2Q2 UBE2R2 UBL3 UBQLN2 UFM1 UQCR11 VLDLR VPS54 XBP1 YTHDF3 ZFAND2B ZNF146 ZNF638 ZNF644 ZNF711 ZNF841
